Source: Rummagene, which extracts columns of genes from supplementary tables. Genes are given as human symbols even where the study used another organism, and not in the table's order.

Genes (5): RIGI TLR7 TLR3 TLR8 IFIH1
Column: MI2014-697837.pdf-5-R84

Genes (7): IL5 CXCL10 VEGFA IL7 IL13 IL17A IL2
Column: 697837.f1.doc-0-Unnamed_0
Caption: Table S1. Screen multiple cytokines in sera of HFRS patients using Luminex.Table S2. Primer sequences for use in Real-time PCR.Table S3. Primer sequences for the plasmids construction.Table S4. Specific siRNA for use in RNA interference  Click here for additional data file

Genes (10): IRF3 GAPDH TLR3 TLR7 IRF1 IRF7 CXCL10 IFIH1 TLR8 RIGI
Column: 697837.f1.doc-1-Gene

Paper: PMC3950924
